Source: Rummagene, which extracts columns of genes from supplementary tables. Genes are given as human symbols even where the study used another organism, and not in the table's order.

Genes (6): ATRX, BRAF, EGFR, MGMT, PTEN, RB1
Column: cancers-11-00111.nxml--Gene_Type

Paper: PMC6356431
